Paper: PMC9946444
Gene lists read by software from the paper's tables and supplementary files (Rummagene). Names were converted to human gene symbols, whatever the organism studied; row order is not kept.

Column: elife-82705-supp3.xls-Supplementary_File_3-Plasma_DC
Caption: cell cluster (C0: DN, CD4-CD8-), with marker genes (Brummelman et al., 2018) shown in **Supplementary file 3**  Marker genes of different cell clusters applied in single-cell RNA sequencing (scRNA-seq)
Genes (6): PTCRA PLAC8 PLD4 IL3RA SCT LILRA4

Column: elife-82705-supp3.xls-Supplementary_File_3-Epithelial_cell
Genes (13): KRT17 LCN2 LAMC2 KRT16 KRT15 SFN TP63 KRT5 KRT14 LAMB3 CD24 KRT7 KRT8

Column: elife-82705-supp3.xls-Supplementary_File_3-Fibroblast
Genes (9): COL1A2 C1R ITGB1 MME LUM LRP1 CD81 DCN CD47

Column: elife-82705-supp3.xls-Supplementary_File_3-T_cell
Genes (14): PRF1 CTSW GZMH CX3CR1 IFNG KLRG1 TBX21 CD8B GNLY EOMES NKG7 FCGR3A CD8A GZMB

Column: elife-82705-supp3.xls-Supplementary_File_3-Unnamed_10
Genes (9): TOX TNFRSF9 PDCD1 ITGAE LAYN ENTPD1 HAVCR2 LAG3 CXCL13

Column: elife-82705-supp3.xls-Supplementary_File_3-Unnamed_11
Genes (15): GTSE1 PKMYT1 AURKB RAD51AP1 ASPM BIRC5 CCNA2 RRM2 ASF1B UBE2C UHRF1 KIFC1 TOP2A MKI67 CDK4

Column: elife-82705-supp3.xls-Supplementary_File_3-Unnamed_12
Genes (7): SELL IL7R TCF7 LEF1 CD27 CD4 CCR7

Column: elife-82705-supp3.xls-Supplementary_File_3-Unnamed_13
Genes (11): TNFRSF18 CTLA4 CD101 ITGAE CD3D CD3E FOXP3 TIGIT CD3G CD4 IL2RA

Column: elife-82705-supp3.xls-Supplementary_File_3-Unnamed_14
Genes (13): STAT4 CCR4 CD40LG STAT1 CAPG CCR5 IL17RB CCR8 CXCR3 CXCR4 CCR6 CXCR6 CCL20

Column: elife-82705-supp3.xls-Supplementary_File_3-Unnamed_15
Genes (14): MAGEH1 RBPJ CXCR5 ICOS DUSP4 NR3C1 CXCL13 BTLA PDCD1 TOX2 IL6ST ICA1 CD200 BCL6

Column: elife-82705-supp3.xls-Supplementary_File_3-Unnamed_16
Genes (7): PDCD1 TIGIT TNFRSF18 TNFRSF4 CTLA4 LAYN ITGAE

Column: elife-82705-supp3.xls-Supplementary_File_3-MKI67_score
Genes (29): TOP2A TYMS DLGAP5 CCNB2 RRM2 TPX2 STMN1 PLK1 CENPA AURKB ZWINT CDCA8 MKI67 CCNA2 KIF2C CDCA3 PKMYT1 GTSE1 UBE2C ASPM KIFC1 NUSAP1 BIRC5 PCLAF CENPF KIF15 TROAP CDKN3 CENPW

Column: elife-82705-supp3.xls-Supplementary_File_3-PDCD1_score
Genes (29): RAB27A CXCL13 CXCR6 GAPDH ACTB TOX ARPC1B RGS1 COTL1 GZMA GZMB PTMS PDCD1 HAVCR2 PGAM1 RHOA CD2 RBPJ TIGIT ALOX5AP SIRPG PRF1 CCL3 CD82 RAC2 LSP1 LAG3 FKBP1A ITM2A

Column: elife-82705-supp3.xls-Supplementary_File_3-GZMB_score
Genes (29): CCL4 APOBEC3G CCL4L2 CD8B HLA-DRB1 GZMA GZMB CST7 LAG3 PTMS CTSW HCST HLA-DPB1 HAVCR2 SH3BGRL3 CD63 KLRD1 CCL3 IFITM2 CCL5 GNLY HLA-DRA HLA-DQA1 CD8A NKG7 GZMH VCAM1 HLA-DPA1 PRF1

Column: elife-82705-supp3.xls-Supplementary_File_3-CD8_T_Cell_Activation
Genes (25): CD47 TNFRSF9 CD8A CD40LG TNFRSF18 IFNG CD3E GZMA LAG3 CD27 CCR7 HLA-DRA PRF1 GZMB CD69 GNLY FASLG IL2RA BTLA LAMP1 CTLA4 EOMES ICOS TNFRSF4 CD8B

Column: elife-82705-supp3.xls-Supplementary_File_3-S_score
Genes (43): NASP RRM1 MCM5 EXO1 HELLS TYMS POLA1 UBR7 E2F8 MCM6 POLD3 GINS2 CDCA7 WDR76 DTL CASP8AP2 CLSPN TIPIN BLM UHRF1 CHAF1B CDC6 FEN1 RAD51AP1 GMNN PCNA MCM4 BRIP1 PRIM1 RPA2 RRM2 UNG RFC2 CDC45 CENPU MSH2 SLBP MCM2 DSCC1 RAD51 USP1 ATAD2 CCNE2

Column: elife-82705-supp3.xls-Supplementary_File_3-G2M_score
Genes (53): CDC25C UBE2C TMPO HJURP MKI67 ECT2 NDC80 CENPF PIMREG TUBB4B BIRC5 NCAPD2 KIF23 GAS2L3 TOP2A NEK2 CKAP2L HMGB2 ANLN CKS2 TTK TPX2 CDCA8 NUSAP1 GTSE1 CTCF CENPE LBR NUF2 CDC20 CKAP5 ANP32E SMC4 KIF2C G2E3 CDK1 DLGAP5 CKAP2 PSRC1 KIF11 HMMR CENPA CKS1B BUB1 TACC3 CBX5 CDCA2 AURKB CCNB2 RANGAP1 CDCA3 AURKA JPT1

Column: elife-82705-supp3.xls-Supplementary_File_3-proliferation_score
Genes (604): PBX1 YWHAG RFPL1 DDX3X ANKRD17 BAX LCMT1 NSMCE2 RAD51C SIRT2 ANXA1 CNOT11 EIF4EBP1 LATS1 RBX1 RPS27L BACH1 MAPK15 GPNMB DUSP1 BTG2 FBXW7 CUL5 CTC1 SYF2 TUBB4A FBXL7 NANOGP8 WEE1 RPTOR PABIR1 PHB2 MCM5 PSMG2 PSMB4 PSMD4 CLASP2 EIF4G1 ZWINT MN1 UBE2L3 ORC5 FAM107A HAUS2 RPS6 CKS2 E2F1 HSPA2 TICRR PTPN6 CEP41 PINX1 LSM10 CLASP1 TAOK1 HYAL1 DBF4 NPM2 POLA2 PSMD10 KLHL18 PSMD7 PSMB10 RRM2 ZW10 SFI1 RPA3 PAFAH1B1 PSMD11 PAGR1 TAF2 TRIM39 TCIM FGF10 CCNB3 DACT1 BRD4 CLSPN PRKDC NAE1 CHMP2A ORC6 CARM1 FBXL3 DONSON HAUS8 APPL1 VPS4B KHDRBS1 CDC23 CDC6 CACUL1 SPDL1 PSMB9 BRSK2 SENP2 CDKN3 NEDD1 PSMB7 CCNE1 TRIP13 MECP2 HAUS6 RPA2 TAF10 PSMC1 EIF4E PSMB2 FBXW11 UIMC1 ERCC2 CNOT9 GSPT1 CCNI PSMA8 CHMP4B EPS8 MYC CASP2 DDRGK1 CEP250 GFI1B MOS UBE2E2 TYMS CNOT7 MNAT1 CDC34 MCM4 CUL3 CNOT3 RIOK2 POLE4 GFI1 RCC1 CDK2AP2 PSMA5 UBE2S GPR132 TAF1 CHFR FOXN3 CDCA5 CCNA1 PSMA6 RBL2 PSMD9 HUS1 KDM8 CNOT1 EZH2 HAUS3 GML CRADD DCUN1D3 MAD2L1BP CCNA2 BRCA1 CEP57 BUB1 FBXL6 TTK CEP152 RAD21 INO80 BORA GPR15LG MCM8 NEK10 TERT PLK1 CAMK2A TRIAP1 CEP290 CUL4B MDM4 PML PSMD1 SPAST USP37 TMEM14B TM4SF5 CDC26 PSMB3 PLCB1 NINL MYO16 GTSE1 ANAPC2 MACROH2A1 CDK15 USP26 DYRK3 AURKB EP300 DDB1 PRMT2 ATP2B4 ANAPC1 NEK11 KLHL22 CDK1 BUB3 INTS3 BRCC3 DBF4B BCL2 IQGAP3 PPP6C ACVR1B USH1C PRIM1 CNOT6L SUSD2 CYP1A1 AKAP9 UBE2C PCNT PSMD3 GMNN CDK16 MELK TUBA4A CETN2 RGCC UPF1 DLGAP5 PSMA4 AKAP8L HECW2 CDKN2A ANAPC11 CDC16 FBXL17 NASP CDKN2D TIMELESS CKAP5 RAB11A HMGA2 ANAPC10 PSMA2 PTEN ZFYVE19 CDK2 ORC1 CDKN2B PKD1 PSMC6 TUBB CCND1 MAD1L1 CCNG1 FBXL8 E2F8 CEP164 ANAPC4 PRIM2 FBXO7 OPTN STOX1 JADE1 BLM ORC3 PSMB1 MAD2L1 BRSK1 CSNK1E MUC1 SKP2 TRIM71 PSMA3 NDE1 EGFR CDKN1A CCNI2 PCM1 NPM1 TUBA1A BUB1B CDC14B CNOT8 PPP1CB CDC25C CDC45 CTDSP2 PPP2R2A ABCB1 SKP1 ZNF830 DLG1 CDK4 CCP110 CEP192 SDCCAG8 FOXO4 RBL1 CCL2 ZPR1 CDK5RAP2 PHOX2B ZNF385A ANAPC7 APP NABP1 NEK6 MDM2 FBXO5 PPM1D PCNA PSMD8 MAPRE1 PPP2R2D CSNK1D BABAM2 CDK5 PKD2 RAD51B PCID2 CALM1 MCM7 ESRRB MCM3 TACC3 KLF11 CDK18 NPAT PSMC4 CTDP1 TFDP3 TIPIN USP44 PSME3 POLE3 PIDD1 RINT1 CENPF TFDP1 POLE PKMYT1 CDT1 CCNH CEP76 GEN1 HMMR DCTN3 MRE11 CEP70 SMC5 CDK5RAP3 CPAP PRKACA DTL CCNG2 SACK1D SLFN11 BABAM1 YWHAE PSMD14 MCM10 TFDP2 PSMB5 TUBB4B ARPP19 TAOK3 TUBG1 CCNJL GLI1 HAUS7 E2F7 CENPE ADAM17 DYNC1I2 FBXL12 RPL24 USP47 DYNLL1 CDC25A ZNF655 FOXM1 RDX TP53 PLK5 CUL2 PLAGL1 DCTN1 RCC2 ODF2 TOPBP1 ID2 CCNP CNTRL PLPP2 CDC20 TPX2 DYNC1LI1 CCNF CCNE2 UBE2D1 SSNA1 TAOK2 CDC7 ZFP36L2 OFD1 AURKA PSMD6 CCNB2 UBE2E1 WNT10B PPP1R9B KCNA5 CDK6 CEP131 STXBP4 AJUBA CKS1B E2F6 PSME4 PHF8 CDK17 FZR1 HAUS4 TPD52L1 ZNF324 DYNC1H1 CCNJ PSMD2 HSP90AA1 PTPRC PSMF1 PSMB6 NEUROG1 CNOT6 ORC4 PSMA1 CDK14 ESPL1 RAD17 NOP53 CDK7 CHEK1 PPME1 USP29 IK PIAS1 MCM2 VPS4A ZFP36L1 BCAT1 PRKAR2B ERCC3 PPP2R1A PAXIP1 PSMD5 CNOT4 CEP43 ANAPC15 FBXL15 CDKN2C PPAT CNOT10 PCBP4 NACC2 CEP78 CCNY CDC14A PLRG1 ADAMTS1 BID SMARCD3 ARID3A ANAPC16 APEX1 CDKN1B PIM2 CEP72 SOX4 PSMB8 AKT1 DHFR INHBA ANAPC5 CDK10 PLK2 CHMP4C ACTR1A RB1 NES CDK3 MAX CNOT2 SPDYA MAD2L2 MTBP TPR CCND3 LZTS1 POLE2 MASTL BTRC CHEK2 ZNF207 CRLF3 PSME2 RFWD3 LSM11 PKIA DNM2 ATM HUS1B PLK3 E2F4 PPP1R12B GJC2 CDC14C KNTC1 PSMC2 SIRT7 ORC2 TPRA1 E2F3 MIIP PSMD12 CEP135 KIF14 RPL26 DCTN2 ZNF16 FBXO31 AKAP8 ATAD5 CDC27 CALM3 AVEN KANK2 MRNIP CCND2 TFAP4 ATF5 POLA1 PPP1R12A RPS6KB1 CCNO ACVR1 SFN PRMT1 NEK2 XRCC3 HAUS1 GADD45A ABRAXAS1 CDC25B PHLDA1 LATS2 SIN3A RPA4 HINFP NDC80 APC CUL1 ANLN TMOD3 PSME1 KCNH5 PLK4 OVOL1 PSMC3 CDC73 ALMS1 CEP63 PSMC5 MEPCE KMT2E MTA3 TEX14 CNOT12 CCDC57 PSMA7 UBD SIX3 TOPAZ1 FHL1 XPC PPP3CA BRD7 KLF4 APPL2 RPA1 PSMD13 PSMB11 ENSA MAP3K11 AIF1 MCM6 NABP2 NBN CHMP7 PAF1 CUL4A FBXL22 CTDSPL CCNB1 HAUS5 CRNN

Column: elife-82705-supp3.xls-Supplementary_File_3-Tex_score
Genes (17): LAYN PDCD1 GNLY NKG7 CTLA4 CD3D GZMH KLRG1 LAG3 CXCL13 CD3E TIGIT CD8A CD8B GZMB ENTPD1 HAVCR2

Column: elife-82705-supp3.xls-Supplementary_File_3-Pex_score
Genes (22): CD3E BIRC5 CD8B CTLA4 CD8A GNLY NKG7 CD3D ENTPD1 GZMB HAVCR2 UBE2C ASPM LAYN KLRG1 TIGIT GZMH CXCL13 PDCD1 MKI67 CDK4 LAG3

Column: elife-82705-supp3.xls-Supplementary_File_3-APC_score
Genes (6): HLA-DQB1 CD83 HLA-DQA1 HLA-DRB1 CD74 HLA-DRA

Column: elife-82705-supp10.xls-Supplemetary_File_10-ligand
Caption: CD70-, CD80-, ICOS-, and PD-L1-related signaling pathways (Figure 6a–b, Figure 6—figure supplement 1 and **Supplementary file 10**)  The communication network of signaling pathways among different cell clusters derived by ligand–receptor interactions
Genes (36): TGFB3 CCL20 PTN CD70 HLA-DOB ENTPD1 BTLA CD274 CD46 IL16 HLA-DPA1 CCL11 TNF CD96 CD86 CD80 HLA-DQA1 CCL2 ICOSLG SELL HLA-DQA2 CCL19 HLA-DMA CCL17 MDK TNFSF9 HLA-DRB5 CCL5 HLA-DOA HLA-DPB1 HLA-DRB1 HLA-DQB1 HLA-DRA HLA-DMB TGFB1 CD6

Column: elife-82705-supp10.xls-Supplemetary_File_10-receptor
Genes (28): ADORA2A CD27 CD4 SDC1 PODXL SDC4 LRP1 ACKR1 CTLA4 CCR7 SDC2 PDCD1 ICOS VCAM1 CD274 CD34 TNFRSF1A NUCLEOLIN TNFRSF14 NECTIN1 JAG1 ALCAM CCR6 CD28 ADORA2B TNFRSF1B PTPRZ1 TNFRSF9

Column: elife-82705-supp10.xls-Supplemetary_File_10-pathway_name
Genes (16): CD274 TNF CD80 SELL CD46 CD96 ICOS CD86 IL16 TNFRSF9 PTN ENTPD1 BTLA CD70 CRYGC CD6
